Paper: PMC7684863
Source: Rummagene, which extracts columns of genes from supplementary tables. Genes are given as human symbols even where the study used another organism, and not in the table's order.

Column: Supplementary_Data9.xlsx-miRNA-gene_relation-Unnamed_2; Supplementary_Data9.xlsx-miRNA-gene_characteristic-Gene_symbol
Caption: the pSS activation group. ‘TCR signaling pathway’ remained unchanged in the MSC treatment group (**Table SIX**)  Supporting Data
Genes (850): AASS, ABCA1, ABCA2, ABCB9, ABCC10, ABCC5, ABCC9, ABI2, ABL2, ACAP2, ACE, ACER2, ACOX1, ACP1, ACP2, ACSL4, ACSL5, ACSL6, ACVR1, ACVR1B, ACVR1C, ACVR2A, ACVR2B, ADCY1, ADCY3, ADCY6, ADCY9, ADCYAP1R1, ADIPOR2, ADORA2B, ADRA1B, AFDN, AFF1, AGAP2, AGAP3, AGPAT4, AGPS, AK1, AKT2, ALDH7A1, ALG9, ALPL, AMOT, AMT, ANK1, ANK2, ANK3, AP2A1, AP3S2, AP4E1, APC, APC2, ARC, ARFGAP2, ARHGEF11, ARHGEF12, ARHGEF6, ARHGEF7, ARPC5, ATP1A2, ATP1B1, ATP1B2, ATP2A2, ATP2B1, ATP2B2, ATP7A, AXIN1, B3GAT3, B3GNT5, B3GNT7, B4GALNT1, B4GALT3, BACE1, BACE2, BAG2, BAMBI, BCAT1, BCL2L11, BCR, BDNF, BHLHE41, BMI1, BMPR2, BRCA1, BTG2, CACNA1C, CACNA1I, CACNB1, CACNB3, CACNB4, CACYBP, CADM3, CALCR, CALM2, CALM3, CAMK2A, CAMK2B, CAMK2D, CAMK2G, CAMKK1, CAMKK2, CANT1, CAPN1, CASC3, CASK, CASP3, CAV1, CAV3, CBL, CCDC6, CCL1, CCL5, CCND1, CCND2, CCNE2, CCNT2, CCR7, CD28, CD34, CD81, CD86, CDC14B, CDC25A, CDC25B, CDC34, CDH5, CDK5R1, CDK6, CDKN1A, CDS1, CFL1, CFL2, CHMP7, CHRD, CHRM1, CHRNB2, CHRNE, CHST1, CHUK, CIITA, CKAP4, CLDN19, CLOCK, CLP1, CNOT2, CNOT3, CNOT4, CNOT6, CNOT6L, CNOT8, CNTN2, COL11A2, COL15A1, COL1A1, COL21A1, COL24A1, COL4A2, COL4A4, COL4A6, COL5A2, COL9A3, COX7A2L, COXFA4, COXFA4L2, CPEB1, CRB2, CREB1, CREB3L2, CRK, CRLS1, CRTC1, CRTC2, CRTC3, CRY2, CSF1R, CSNK1A1, CSNK1G1, CTF1, CTNS, CTSA, CTSB, CUL3, CUL5, CX3CL1, CXCL14, CXCL8, CXCR5, CYBB, CYBRD1, CYP19A1, CYP21A2, CYP27B1, DAGLA, DAPK1, DAPK2, DCP1A, DCP2, DDIT4, DDX3X, DERL3, DES, DGKA, DGKE, DGKZ, DIAPH1, DLG3, DLL4, DLST, DNAJB12, DNAJB2, DNM2, DNM3, DNMT3A, DOT1L, DPYSL2, DPYSL5, DTX3L, DTX4, DUSP16, DUSP2, DUSP8, DVL2, DVL3, DYNC1LI2, E2F1, E2F2, E2F5, EARS2, EDA, EDAR, EDC3, EDNRA, EFNA3, EFNA5, EFNB1, EGFR, EGLN2, EGR2, EHD2, EHD3, EI24, EIF2AK1, EIF2S1, ELK1, ELK4, ENPP1, ENTPD1, ENTPD2, ENTPD4, EP300, EPB41, EPHA4, EPHA7, EPHA8, EPHB2, EPHB3, EPHB4, ERBB3, ERBB4, EREG, ERO1B, ESPL1, ESR1, ETF1, ETNK1, ETV1, ETV6, EXOSC2, EYA1, FADS2, FAHD1, FAS, FASLG, FBXO2, FBXW11, FBXW7, FGD1, FGF11, FGF14, FGF7, FGF8, FGFR1, FLT1, FOSB, FOSL2, FOXO1, FRMD6, FRS2, FTL, FURIN, FZD3, FZD4, GAB1, GAB2, GABBR1, GABBR2, GABRA1, GABRA3, GALC, GALE, GALNT1, GALNT10, GALNT2, GALNT3, GALNT7, GATM, GCNT2, GDA, GDF6, GGA1, GIT1, GJA1, GK, GM2A, GNAI2, GNAO1, GNB5, GNG12, GNG5, GNPTAB, GNRHR, GNS, GOSR1, GOSR2, GPAM, GPAT4, GPD1, GPD2, GRIA1, GRIK5, GRIN1, GRIN2A, GRK2, GRK3, GRM2, GSK3A, GSK3B, GSPT1, GUCY1A1, H3-3B, HBEGF, HCFC1, HDAC4, HDAC8, HERC2, HIF1A, HIP1, HMGA2, HMGCL, HPSE2, HS2ST1, HTR1E, HTR2C, HTR4, HYOU1, ICOS, IDE, IDS, IGF1, IGF1R, IKBKE, IL10, IL13, IL1RAP, IL25, IL2RB, IL2RG, IMPA2, INPP5K, INSR, IPMK, IQSEC1, IQSEC2, IRAG1, IRAK1, IRAK2, IRAK4, IRF1, IRS1, IRS2, ITCH, ITGA10, ITGA3, ITGA5, ITGAV, ITGB3, ITGB8, ITPKB, ITPKC, JAG2, JAK1, JMJD1C, KAT2B, KCNJ10, KCNJ12, KCNK10, KCNK2, KCNN4, KCNQ1, KCNQ4, KDM6A, KIF5A, KITLG, KLC2, KMT5B, KMT5C, KPNA1, KPNA2, KRAS, LAMC1, LAMP2, LAPTM4A, LAPTM4B, LAPTM5, LAT, LCLAT1, LDLR, LIF, LIMD1, LIMK2, LMNA, LPCAT1, LPCAT3, LPGAT1, LPIN1, LPIN2, LRP1, LRP6, LRRC4B, LTB4R, M6PR, MAML1, MAN2A1, MAP2K4, MAP2K7, MAP3K1, MAP3K11, MAP3K12, MAP3K14, MAP3K2, MAP3K3, MAP3K8, MAP4K3, MAPK13, MAPK14, MAPK9, MAPKAPK3, MAPT, MAVS, MAX, MBOAT1, MBTPS1, MC2R, MCM3, MDM4, MED8, MFSD8, MGAT3, MGAT4A, MGLL, MKNK1, MMP14, MMP2, MRAS, MSI1, MTHFR, MYBL2, MYCN, MYLK2, MYLK3, MYLK4, MYO10, NAGPA, NAPEPLD, NCBP2, NCOR1, NCOR2, NCSTN, NDST1, NDST3, NECTIN1, NECTIN2, NEDD4, NEDD4L, NEO1, NF1, NF2, NFASC, NFAT5, NFKBIE, NFYA, NGFR, NHERF2, NKD1, NLGN3, NLK, NME4, NME6, NOS3, NOTCH1, NOTCH2, NOTCH3, NOX1, NPLOC4, NR3C1, NR4A3, NRAS, NRG3, NSD1, NSD2, NSF, NTN1, NTN4, NTNG1, NTRK2, NTRK3, NUMBL, NUP98, NXF1, NXT2, OCRL, OPRL1, OPRM1, OSM, OSMR, P2RX1, P2RX4, PAFAH1B1, PAFAH1B2, PAK1, PAN2, PAPOLA, PARD6B, PAX3, PAX5, PAX8, PBX1, PBX3, PCLO, PCYT1B, PDE10A, PDE1B, PDE3A, PDE3B, PDE4A, PDE4B, PDE6G, PDE7B, PDE8B, PDGFA, PDGFRA, PDHX, PDK1, PDPK1, PDXP, PER3, PFKFB2, PFKFB4, PFN2, PGAM1, PHKG2, PIGA, PIK3CD, PIK3R3, PIK3R5, PIKFYVE, PIM1, PIP4K2B, PIP4K2C, PIP5K1C, PISD, PKN2, PKP2, PLA2G15, PLA2G3, PLA2G6, PLCB3, PLCD3, PLCG1, PLD2, PLD3, PLEKHO2, PLPP3, PLXNA1, PLXNC1, PML, PMM2, POLR2D, POLR2F, POLR3D, POLR3G, PPARA, PPARG, PPARGC1A, PPIF, PPM1A, PPP1CC, PPP1R12B, PPP1R3B, PPP2CB, PPP2R2A, PPP2R3A, PPP2R5E, PPP3R1, PRICKLE2, PRKAA2, PRKAB2, PRKACA, PRKCB, PRKCE, PRLR, PRPH2, PSD3, PSEN1, PSME3, PTCH1, PTGDR, PTGER3, PXN, PYDC1, RAB11B, RAB11FIP1, RAB11FIP4, RAB11FIP5, RAB22A, RAB5B, RAB7A, RABEP1, RAD21, RAD23B, RALB, RALGDS, RAPGEF2, RARA, RASA1, RASGRF1, RASGRP3, RBL2, RBSN, RDH10, RDX, RELT, RET, RFXANK, RHOBTB2, RICTOR, RNASEL, RNF5, RNGTT, RNMT, RORA, RPS6KA2, RPS6KA3, RPS6KA5, RPS6KB1, RRAGD, RRAS2, RRBP1, RRM2, RUNX1, RUNX1T1, RXFP2, S1PR1, S1PR2, SAR1B, SCD, SCN1A, SCNN1A, SDC2, SDC3, SEC24A, SEC24C, SEC31B, SEC62, SEL1L, SEMA3A, SEMA3D, SEMA4C, SEMA4F, SEMA4G, SEMA5A, SEMA6A, SEMA6B, SEMA6D, SEPTIN6, SEPTIN9, SERPINE1, SESN2, SETD1A, SETD7, SFN, SFRP1, SGK1, SH2B1, SH3GLB1, SHANK2, SHANK3, SIN3A, SIRPA, SIRT1, SKP1, SLC11A1, SLC12A2, SLC12A5, SLC16A10, SLC17A6, SLC17A7, SLC1A2, SLC22A8, SLC26A9, SLC2A1, SLC2A4, SLC36A1, SLC38A1, SLC38A2, SLC38A5, SLC40A1, SLC4A4, SLC6A1, SLC6A3, SLC8A2, SLC9A1, SLIT1, SMAD2, SMAD3, SMAD4, SMAD5, SMAP1, SMC1A, SMG1, SMG5, SMG6, SNAI1, SNAP29, SNCA, SOCS4, SORBS1, SORT1, SP1, SPRED1, SPRY2, SRC, SRGAP1, SRGAP3, SSH1, SSH2, ST6GALNAC3, ST6GALNAC4, STAG1, STAG2, STAT2, STAT3, STAT6, STIM1, STIM2, STIP1, STK11, STK4, STX17, STX1B, STX3, STX7, SUFU, SUPT3H, SUV39H1, SV2A, TAF10, TAF15, TAF5L, TAOK2, TAOK3, TAP1, TBL1XR1, TCF7, TCF7L1, TEAD1, TFAP4, TFE3, TFRC, TGDS, TGFBR1, THBS1, THTPA, TIAM1, TIMP3, TLN1, TLN2, TMPRSS2, TNFRSF1B, TNFSF13, TNFSF4, TNFSF9, TOB2, TOLLIP, TOMM40, TP53, TP53INP1, TP73, TPM1, TPM3, TRAF6, TRPM6, TRPM7, TRPV6, TSC1, UBE2G1, UBE2G2, UBE2N, UBE2Q1, UBE2Q2, UBE2R2, UBE2W, UBE2Z, UBE3C, UBQLN4, UBR5, ULK2, UNC5A, UNC5B, UPF3A, USP8, VAMP1, VAMP2, VANGL1, VANGL2, VAPA, VAV3, VCL, VCP, VDR, VIPR1, VPS37C, VPS37D, VTI1A, WASF3, WDR33, WDR82, WEE1, WFS1, WNT1, WNT3A, WWP1, XIAP, XRN1, XYLT1, YOD1, YWHAB, ZEB1, ZFYVE16, ZMAT3

Column: Supplementary_Data7.xlsx-miRNA-gene_relationship-Gene_symbol; Supplementary_Data7.xlsx-miRNA-gene_characteristic-Gene_symbol
Caption: −5096, −5787, −181a-5p, −15a-5p, −148b-3p, −140-3p, −7150 and −3609 participated in ‘TCR signaling pathway’ (**Table SVII**)  Supporting Data
Genes (1044): AASS, ABAT, ABCA4, ABCB9, ABCC10, ABCC5, ABCG4, ABCG8, ABI2, ABL2, ABLIM3, ACACA, ACAP2, ACER2, ACP2, ACSL1, ACSL4, ACSL6, ACVR1, ACVR1B, ACVR1C, ACVR2A, ACVR2B, ADAM17, ADCY1, ADCY2, ADCY5, ADCY6, ADCY9, ADCYAP1, ADRA1D, AFDN, AFF1, AGAP2, AGAP3, AGFG1, AGPAT4, AHCYL2, AK1, AK2, AKT2, AKT3, ALCAM, ALDH1A3, ALDH7A1, ALG9, AMOT, AMOTL1, AMPH, ANK1, ANK2, ANK3, AP1S2, AP3S1, AP3S2, AP4E1, APPL1, AQP1, AQP4, ARC, ARFGAP2, ARHGAP5, ARHGDIA, ARHGEF12, ARHGEF2, ARHGEF4, ARHGEF6, ARNT, ARNT2, ARPC5, ARRB2, ASAH1, ASAP1, ATF1, ATP1B2, ATP1B4, ATP2A2, ATP2B1, ATP2B2, ATP2B3, ATP2B4, ATP6V1B2, ATP6V1C1, ATP6V1G1, ATP7A, ATXN3, AXIN1, AXIN2, B4GALNT1, B4GALT1, B4GALT2, B4GALT6, BACE1, BAIAP2, BBC3, BCAT1, BCAT2, BCL2, BCL2L11, BHLHE41, BIRC6, BMPR2, BTG2, BTRC, C2, CAB39, CACNA1B, CACNA1C, CACNA1E, CACNA2D2, CACNB1, CACNB2, CACNB3, CADM1, CADM3, CALCR, CALM1, CALM2, CALM3, CAMK2A, CAMK2G, CAMKK1, CAMKK2, CANT1, CAPN1, CARD11, CASC3, CASK, CASP10, CAV1, CAV3, CBL, CCDC6, CCKBR, CCL22, CCND1, CCND2, CCNE1, CCNG1, CCNT2, CCR7, CD164, CD274, CD28, CD4, CDC14B, CDC27, CDC34, CDC42, CDH5, CDK5R1, CDK6, CDKN1A, CFL1, CFL2, CHEK1, CHMP7, CHRD, CHRM1, CHRNB2, CIITA, CKM, CLCF1, CLDN19, CLDN2, CLDN7, CLOCK, CLTB, CNOT2, CNOT4, CNOT6, CNOT6L, CNR1, CNTFR, CNTN2, COL11A2, COL14A1, COL15A1, COL1A1, COL21A1, COL24A1, COL4A2, COL5A1, CPEB1, CPLX2, CPLX3, CPOX, CPSF6, CPT1A, CRB2, CREB1, CRKL, CRTC1, CRTC2, CRY2, CSF1, CSF1R, CSK, CSNK1G1, CTNNBIP1, CTNND1, CTNS, CTPS2, CTSA, CUL2, CUL3, CUL4B, CUL5, CX3CL1, CXCL12, CXCR5, CYP19A1, CYP27B1, DAAM2, DAG1, DAGLA, DAPK1, DAPK2, DCN, DCP1A, DCP2, DCTD, DCTN4, DCTN5, DDIT4, DDX3X, DDX3Y, DERL1, DET1, DGKA, DGKE, DGKG, DGKZ, DHCR24, DLG3, DLGAP1, DLST, DNAJB12, DNM2, DNM3, DNMT3A, DNMT3B, DOCK1, DOLPP1, DPM2, DPYSL5, DTX3, DTX3L, DTX4, DUSP16, DUSP4, DUSP8, DUSP9, DVL3, DYNC1LI2, DYNLL2, E2F1, E2F2, E2F3, EDA, EDC3, EDEM1, EDNRA, EFNB3, EGLN2, EGR1, EGR3, EHD2, EHD3, EI24, EIF3A, EIF4A2, EIF4B, EIF4E, EIF4G3, EIF5, ELK1, ELN, ELOB, ELOC, ENAH, EP300, EPB41, EPB41L3, EPHA1, EPHA4, EPHA5, EPHA8, EPHB2, EPHB3, EPN2, EPS15, ERBB3, ERBB4, ERG, ESPL1, ESR1, ETF1, ETNK1, ETS1, ETS2, ETV1, ETV6, EXOSC3, EXTL3, EYA1, FAHD1, FAS, FASLG, FBXL3, FBXW7, FGD1, FGF11, FGF17, FGF7, FGF9, FGFR1, FGFR3, FKBP5, FLNC, FLOT2, FLT1, FLT3, FMR1, FOS, FOSB, FOSL2, FOXO1, FOXO3, FRS2, FTL, FURIN, FUT9, FZD3, FZD4, GAB1, GAB2, GABBR1, GABBR2, GABRA1, GABRA3, GABRA4, GABRB2, GAD2, GALE, GALNT1, GALNT10, GALNT2, GALNT3, GATM, GCLC, GCNT1, GCNT2, GDF6, GFPT1, GGA1, GGA3, GGT7, GIT1, GJA1, GLDC, GLG1, GLI1, GLI2, GLP1R, GLS, GLS2, GLUL, GM2A, GNA12, GNAI2, GNAI3, GNAL, GNAO1, GNAT1, GNB4, GNG12, GNG2, GNG5, GNPDA1, GNRHR, GNS, GOLPH3, GOLPH3L, GOSR2, GOT2, GPAT4, GPC3, GPC4, GPD1, GPR83, GRB2, GRIA1, GRIA2, GRIK2, GRIK3, GRIK5, GRIN1, GRIN2A, GRIN2D, GRK2, GRK3, GRM1, GRM2, GRM5, GRM7, GSK3B, GTF2E1, GUCY1A1, H2AZ2, H3-3B, H6PD, HBEGF, HBS1L, HDAC4, HDAC5, HDAC8, HDAC9, HERC4, HGS, HHEX, HMBS, HMGA2, HMGCL, HNRNPUL1, HOMER1, HOXA10, HOXA11, HOXC10, HPSE2, HS2ST1, HS3ST2, HS6ST2, HS6ST3, HSPG2, HTR1E, HTR2A, HTR4, HYOU1, ICOSLG, IDH1, IDS, IFNAR2, IGF1, IGF1R, IKBKB, IL10RA, IL13, IL13RA1, IL15, IL2, IL20RA, IL2RB, ILK, INHBE, INPP4A, INPP5A, INPP5K, INSR, IPPK, IQGAP1, IQSEC1, IQSEC2, IRAG1, IRF1, IRS1, IRS2, ITGA10, ITGA11, ITGA3, ITGA4, ITGA5, ITGB8, IVD, JAG1, JAK2, JMJD1C, KAT2A, KCNK10, KCNQ1, KDM6A, KIF5A, KIF5B, KLF3, KMT5A, KMT5C, KPNA1, KPNB1, KRAS, KSR1, L1CAM, LAMA3, LAMA4, LAMC1, LAMP1, LAMP2, LAPTM5, LAT, LATS2, LDB1, LDLR, LHB, LIF, LIFR, LIMK2, LPAR5, LPCAT3, LPGAT1, LPIN2, LRP1, LRP6, LSS, LTB4R, LYPLA2, M6PR, MAG, MAGI1, MAGI2, MAML1, MAP2K1, MAP2K4, MAP2K7, MAP3K1, MAP3K11, MAP3K12, MAP3K14, MAP3K20, MAP3K3, MAP3K4, MAP3K5, MAP4K3, MAP4K4, MAPK1, MAPK14, MARCHF6, MARCKS, MARCKSL1, MAVS, MAX, MBOAT1, MBOAT2, MC2R, MCHR1, MCL1, MDM4, MEF2C, MFNG, MFSD8, MGAT3, MGAT4A, MGAT4B, MGLL, MID1, MITF, MKNK1, MLF1, MMAB, MMP14, MMP2, MOCS1, MOCS2, MPDZ, MPZ, MRAS, MSH3, MSI1, MSI2, MSN, MTHFR, MYB, MYBL1, MYCN, MYLK, MYLK2, MYLK4, MYO10, NADK, NCOR1, NCOR2, NCSTN, NDST1, NDST3, NECTIN1, NEDD4, NEFL, NEO1, NF2, NFASC, NFAT5, NFATC4, NFYA, NFYB, NFYC, NGFR, NKD1, NLGN2, NLGN3, NLK, NME4, NMNAT2, NOS1AP, NOTCH2, NR1D1, NR3C1, NR4A3, NRAS, NRG1, NRG3, NRP1, NSD2, NSF, NTN1, NTNG1, NTRK2, NTRK3, NUDT21, NUMB, NUMBL, NUP188, NUP50, NUP98, NXF1, NXT2, OGT, OPRL1, OPRM1, ORAI2, ORAI3, OSMR, P2RX1, P2RX6, P2RY14, P2RY2, PAFAH1B2, PAK1, PAK2, PAK5, PALS1, PAN3, PANK3, PAPOLA, PAPOLG, PAPSS2, PARD6B, PARD6G, PARVA, PAX5, PAX7, PAX8, PBX1, PBX3, PCLO, PCYT1B, PDCD4, PDE11A, PDE1B, PDE4A, PDE4B, PDE4D, PDE7A, PDE7B, PDGFRA, PDIA3, PDPK1, PDXP, PER1, PFKFB2, PFKFB4, PGAP1, PGP, PGR, PHKG2, PHOSPHO1, PI4K2A, PI4KA, PI4KB, PIGA, PIGG, PIGN, PIK3C2A, PIK3R1, PIK3R3, PIM2, PIP4K2B, PIP4K2C, PKP2, PLA2G15, PLA2G5, PLCB3, PLCD1, PLCD3, PLCG1, PLD2, PLEKHO2, PLK3, PLOD1, PLPP1, PLXNA1, PLXNA2, PLXNA3, PLXNB1, PLXNC1, PMM1, PNPLA6, POFUT1, POLR2D, POLR2F, POM121, POM121C, POMT2, POP4, PPARA, PPARGC1A, PPM1A, PPM1D, PPP1CA, PPP1CB, PPP1CC, PPP1R12B, PPP1R3B, PPP2CA, PPP2R1A, PPP2R1B, PPP2R2A, PPP2R3A, PPP2R5E, PPP3CA, PPP3R1, PPP5C, PPT2, PRCC, PRICKLE2, PRKAA1, PRKAA2, PRKAB2, PRKACA, PRKAG2, PRKAR1A, PRKAR2B, PRKCA, PRKCB, PRKCD, PRKG1, PRKN, PRLR, PSD3, PSMD7, PSME1, PSME3, PTCH1, PTEN, PTGES3, PTGIS, PTGS1, PTPN1, PTPRR, RAB11FIP2, RAB11FIP4, RAB11FIP5, RAB22A, RAB3D, RAB5B, RAB5C, RAB8A, RAB9A, RAD21, RAD23B, RALB, RALBP1, RANBP2, RAPGEF1, RARA, RARB, RASA1, RASD1, RASGRF1, RASGRP1, RASGRP3, RASSF1, RASSF5, RB1, RBM8A, RBSN, RCHY1, RCVRN, RDH10, RDX, RELT, REV3L, RFXANK, RHEB, RHO, RHOG, RICTOR, RNF125, RNF41, RNF7, RNMT, ROBO1, ROBO2, ROCK1, RORA, RORC, RPS6KA2, RPS6KA3, RRAGD, RRM2, RUNX1, RUNX2, RXFP2, RXRA, RXRB, S1PR1, S1PR2, SAR1A, SCN1A, SCNN1G, SDC3, SDC4, SEC23A, SEC24C, SEH1L, SEL1L, SEMA3A, SEMA3D, SEMA3G, SEMA4C, SEMA4F, SEMA4G, SEMA5A, SEMA5B, SEMA6A, SEMA6B, SEMA6D, SEMA7A, SEPTIN11, SEPTIN3, SEPTIN6, SEPTIN8, SERPINE1, SESN1, SESN2, SETD1A, SFRP5, SGCB, SGK3, SGSH, SH2B3, SH2D1A, SH3GL1, SH3GL2, SH3KBP1, SHANK2, SHANK3, SHC4, SIAH1, SIRPA, SIRT1, SIX1, SIX4, SLC11A2, SLC12A2, SLC12A5, SLC17A7, SLC18A2, SLC1A2, SLC22A7, SLC22A8, SLC26A9, SLC2A4, SLC31A1, SLC33A1, SLC36A1, SLC38A1, SLC38A5, SLC46A1, SLC5A1, SLC6A4, SLC8A1, SLC8A2, SLIT1, SMAD2, SMAD3, SMAD4, SMAD5, SMAD7, SMAP1, SMAP2, SMC1A, SMG1, SMG6, SMPD1, SMPD3, SNAI1, SOCS4, SOCS5, SORT1, SOS1, SOS2, SP1, SPI1, SPIRE1, SPP1, SPRED1, SPRY4, SPTLC2, SPTLC3, SRC, SRF, SRGAP1, SRGAP3, SRM, SRPK1, SS18, SSH1, SSH2, SSR1, ST3GAL2, ST6GAL2, ST6GALNAC4, ST6GALNAC6, ST8SIA1, STAG1, STAMBP, STAT2, STAT3, STAT6, STIM1, STIM2, STK4, STMN1, STX16, STX17, STX1A, STX1B, STX3, STX5, STXBP1, SUCLA2, SUFU, SUMO2, SUPT3H, SUV39H1, SV2A, SYNJ1, TAF15, TAF4B, TAOK2, TBL1X, TBL1XR1, TBP, TBPL1, TBXA2R, TCF3, TCF7, TCF7L1, TEAD1, TFAP4, TGDS, TGFA, TGFB2, TGFBR1, TGFBR2, THBS1, THBS3, THRA, THTPA, THY1, TJAP1, TLN1, TLN2, TLR4, TMPRSS13, TMPRSS2, TNF, TNFRSF1B, TNFSF8, TOMM40L, TP53, TP53INP1, TP73, TPM3, TRAF4, TRAF6, TRAK2, TRIM32, TRPM6, TRPM7, TRPV6, TSC1, TUBB, TUSC3, UBE2A, UBE2D1, UBE2G1, UBE2K, UBE2M, UBE2Q1, UBE2W, UBE2Z, UBE3A, UBE3C, UBE4A, UBQLN1, UBR5, ULK2, UNC5A, UNC5B, UPF2, UPP2, URM1, USP7, USP8, VAMP1, VAMP2, VANGL1, VANGL2, VAPA, VAV3, VDR, VIPR1, VPS37C, VPS37D, WASF2, WASL, WDR82, WEE1, WNT3A, WNT5A, WWP2, XIAP, XPO5, XRN1, XYLT1, XYLT2, YKT6, YOD1, YWHAG, YWHAQ, YWHAZ, ZIC2, ZMAT3, ZNF274, ZYX
